Paper: PMC6018428
Source: Rummagene, which extracts columns of genes from supplementary tables. Genes are given as human symbols even where the study used another organism, and not in the table's order.

Column: 41598_2018_27987_MOESM2_ESM.xlsx-Suppl_Table_S6-Supplementary_Table_S6_Primer_sequences_and_assays_used_for_qPCR
Caption: CDR1-AS was differentially expressed among the breast cancer cell line subtypes (see Supplementary Table **S1**)  Supplementary Tables 1 to 6
Genes (13): COL1A1, EGFR, ERBB2, ESR1, FN1, GREM1, HMBS, HPRT1, PGR, PTPRC, TBP, TWIST1, VIM
